Paper: PMC13653973
Gene lists read by software from the paper's tables and supplementary files (Rummagene). Names were converted to human gene symbols, whatever the organism studied; row order is not kept.

Column: v1.xml-Table_2-Gene
Genes (15): ASIC4, CARTPT, CASR, CD36, FFAR4, GNAT2, GPR119, GRM3, LPAR1, MC4R, NPY, ORAI2, OTOP3, STIM1, TAS1R1
